Gene lists read by software from the paper's tables and supplementary files (Rummagene). Names were converted to human gene symbols, whatever the organism studied; row order is not kept.

Genes (50): DIP2C UBE4B SPEN PAX6 SPATA2L CHST14 CRYZL1 AURKAIP1 ELP4 CCAR1 ERC2 TAS1R3 SUPT3H WNT2B CEP192 UBA2 BAHD1 DNM3 DONSON TET1 DVL1 CEP41 TGFBR3 TRANK1 CFAP20DC WDR33 SHBG FANCA PPP1R21 CTNNA1 WNT5A MXRA8 ARIH1 ST7L SON FAF1 SAT2 CDK10 LDLRAD4 PDCD2L SPOP ZNF276 GPR156 VCPIP1 KMT2A MYBL1 STRBP VPS9D1 CPTP RICTOR
Column: ab-23-0304-Supplementary-Table-S5.pdf-62-ATP1B2

Genes (43): DNALI1 XRN1 ZFHX4 RBM6 ZDHHC20 SAP18 HBS1L SKA3 BAZ2B SACK1G TSSK4 SON TYRO3 WDR89 TMEM240 DONSON WDR97 TMED10 FAF1 ATR SNIP1 GNL2 FRK HECTD4 RPAP1 ABHD17C SAE1 HGH1 SLC5A10 BMP4 MROH1 GALNT14 FYN SSU72 GART PRPSAP2 H4C3 MRPL57 NEK9 NRDC ARHGAP12 RBM5 ATAD3A
Column: ab-23-0304-Supplementary-Table-S5.pdf-63-ZFAND6

Genes (49): ZFHX2 ELOB FAM131A RAB22A TUBA1A POLR2H B3GALT2 SRRM2 MAP3K7 KPNA5 JPH4 ASPSCR1 TUBA1B UBE2R2 REXO5 ARID3A PDCD2 SPEN BRD8 ADGRL2 PSMB1 CDC23 FLYWCH2 FLYWCH1 EP300 TBP HSF2 NME5 CELF5 TMEM259 SMURF2 AP1G2 WNT8A ZUP1 MLLT10 EIF4G1 MAPKAPK5 VAPB WDR18 THTPA KIF20A CLCN2 TMEM135 UBAP2 DCUN1D3 NRDC NOTUM ROBO1 GRIN3B
Column: ab-23-0304-Supplementary-Table-S5.pdf-64-CDC73

Genes (51): RNF115 CHD1 CDAN1 SUPT3H RUSC2 OSBPL9 HACE1 PEX14 LIMS1 TESK1 TMEM165 GABARAP HOXA2 RAMP2 HOXA1 PICALM CTDNEP1 RUNX2 ABI2 SLTM SUFU TTBK2 DLX3 ICA1L HOXA3 WNK4 ARL3 YBX2 RAPH1 CIMIP2B CASZ1 ARHGAP15 CLDN7 TWF1 COA3 SLC2A4 PHF23 BECN1 CLOCK DLX4 RTP4 BBX CNTD1 KHDRBS2 VPS25 SLC4A4 RANBP2 OSR2 CD72 PDE7B TRIM8
Column: ab-23-0304-Supplementary-Table-S5.pdf-65-ELP5

Genes (50): BRD8 CABCOCO1 MARCHF2 KIF20A NPEPL1 HFM1 HCFC2 FSTL1 PHKG2 NFYB CELSR2 CCNT1 REV3L USP18 NKX2-4 DTD1 HNRNPM ARID3C LSM14A SH3TC2 NDFIP1 TMEM265 DENND1B XRN2 GLDN ADAMTS6 RAB11B CASZ1 USP8 HOXB3 DCTN3 CPT1B HOXB4 HOXB5 MAPK8IP2 SARS1 CDC23 LNPK SYCE3 MLLT10 SCG3 PDE3B CNTFR HOXB2 LRRC42 IFT25 RPP25L CHKB CCDC91 NME5
Column: ab-23-0304-Supplementary-Table-S5.pdf-66-GPR156

Genes (46): CNN2 LMBR1 GPAM PPP2R3A TAB2 AGFG1 HACE1 CABCOCO1 CTNNA1 N4BP2 TIMELESS BRD7 FOXO3 ASXL2 RIC8B LGSN ZFR PRRX1 NIPBL RAD51 CD164 GBF1 UHRF2 MIP WDR18 PITX3 KNL1 HADHA KPNA4 OCA2 GRIN3B EP300 ITGB3BP UBE2K CTNNB1 DACH1 HADHB FOXJ3 GJA1 CLASP2 SMG6 ABCA7 RPGRIP1L NEB SPRYD4 TMEM259
Column: ab-23-0304-Supplementary-Table-S5.pdf-67-KANSL2

Genes (49): RNF25 ZFP90 INTS11 MZB1 GPN3 UBE2J2 TMEM161B CSNK2A1 ANKRD13C ABCE1 SEMA4G MYD88 UACA ACAA1 BEAN1 LZTS2 DLEC1 WDR12 ARHGAP15 CACNB3 VPS29 ZBTB47 PROB1 GJB2 TTLL4 BCAS3 PDE6D PDE7B GLS SLC23A1 RAD9B HOXB1 TWNK STK36 SSH2 ACAP3 FSTL1 NKTR CRADD GJB6 SLF2 OTUD4 ADCY6 MRPL43 CARF FOXJ3 SPATA24 PAIP2 FAM216A
Column: ab-23-0304-Supplementary-Table-S5.pdf-68-INSIG2

Genes (49): HOXB3 MTTP ZNF106 BBS4 ACADVL EP300 PROK1 GABPB1 STK31 FAM241A FMO2 FNBP1L RBL2 CAPN3 PEX14 BMF PRTG TTC7B CTIF CNPPD1 NRDC CHD9 VPS13D SAP18 PUSL1 DLG4 TRPM7 GNL2 TRMT10A HOXB1 SLC23A3 DNALI1 HOXB2 NHEJ1 PYGO1 DVL2 GALK2 AKTIP PHF23 ARIH1 KIF27 FRMD4A SNIP1 POU2F3 OSBPL9 MEAF6 ACVR2A LPP CPTP
Column: ab-23-0304-Supplementary-Table-S5.pdf-69-SCNN1D

Genes (43): UBE2R2 EIF4A2 KLHDC2 SNRNP27 WRAP53 MATR3 PRPF3 NFIB PEAK1 GRK6 PRR7 MRPS21 NHEJ1 ADGRL2 HECTD4 ZCCHC7 USP19 CUX1 DBN1 ATP1B2 QARS1 HACE1 ZRANB1 NRXN1 GMCL1 NFIC SEC24A CTBP2 UBAP2 ATOSA NEMF QRICH1 ARHGAP26 RFC4 ITGA2B ADAMTS6 FSTL1 APH1A GPATCH8 SHBG CIART TP53 OSBPL9
Column: ab-23-0304-Supplementary-Table-S5.pdf-70-SAR1B

Genes (44): COPG2 H2AC18 THEMIS MFAP3 MTREX HBS1L OSTM1 PLPP1 ANGPTL7 KLHDC1 SNX14 LSM14A HSPA14 NEMF PDE8A TYW1 WDR47 CYB5D1 MTOR CDNF H2AC19 FLT1 WNT10B ANAPC7 CRYL1 WAC FAM114A2 ZIC5 TAF13 WNT1 SYNCRIP PAN3 ARHGAP26 FMO5 PTPN2 IFT88 POLE2 SEH1L H2AC20 CHD3 KLHDC2 ARF3 H4C14 RNF227
Column: ab-23-0304-Supplementary-Table-S5.pdf-71-OR6AN1

Genes (47): G2E3 ACSM3 ZNF212 CDC123 PTGES3 FOXN2 ZFP90 ERI2 SBNO2 HOXD11 SPATA18 KLHDC1 CALCB KLHDC2 HNRNPF BICC1 CABCOCO1 ZDHHC20 RPRD2 CSNK2A1 ATP12A GIGYF2 TMEM236 HOXD13 KCNJ13 PHTF2 SLC24A3 HOXD12 SEC61A2 MRPS21 PRIM1 SPAG6 NEMF FXYD4 NDFIP2 REXO5 UBE3A CACNB2 MED13L IGF2BP2 KCNAB1 EVX2 DYSF NACA TBC1D20 NUDT5 PRPF3
Column: ab-23-0304-Supplementary-Table-S5.pdf-72-ZIC2

Genes (48): TMOD3 BICC1 CD244 HOXD9 NOP58 EPB41L5 OSBPL9 OPA3 MDN1 FOSB LRP2BP PPM1N NRDC TARBP2 MAP3K12 GPR4 GNAS IGF2BP2 LIN28B STPG4 RTN2 UFSP2 EPHX3 STT3B LPP MED29 ATF7 C2CD3 SYT10 SAMD4B HMG20A ANKRD37 HOXD4 PICALM SUMO1 NPFF VASP PEAK1 HOXD8 PAF1 HOXD10 TAOK3 INO80 CALM2 PSMD7 PCBP2 HOXD3 BRD4
Column: ab-23-0304-Supplementary-Table-S5.pdf-73-LATS2

Genes (47): CWC27 GLB1L FGF8 ELP4 OGA SREBF2 ZNF106 SHISA8 DCAF1 SNAP23 GKAP1 THRA SP3 WWP2 TM2D1 MED24 SMAD5 MRC2 DCUN1D4 DLST NPM3 KDM2B NR1D1 RNF34 ABHD3 TNFRSF13C NEMF RPGRIP1L LIN28B RNF115 RPS6KL1 PTPN12 SLC71A2 CENPM AKAP17A SNRPD1 NUDT3 TLK2 CFAP54 FAF1 CNOT2 RBM15B PROX1 CPD SAFB NAV3 PAX6
Column: ab-23-0304-Supplementary-Table-S5.pdf-74-LEO1

Genes (45): HACD1 STAM FAF1 TRMT11 LRP1 ANKZF1 DYNC1LI2 DNMT3A ARHGAP15 LDB1 HFM1 SMAD5 CCNT1 PRPF40A MTA3 GULP1 MLLT3 SPMIP11 GSK3B PRKAR2A ATG9A PLIN4 CLOCK SLC25A31 DTNB STK16 NEURL4 QKI RASA1 PKDCC RANBP2 HDGFL2 PPRC1 TCF7 EIF5A HSPA4L DNAH9 PLIN5 KCTD11 BRIP1 TERB1 GFOD2 RANBP10 EMSY NOLC1
Column: ab-23-0304-Supplementary-Table-S5.pdf-75-TUBA4A

Genes (49): FBXO11 MYOT ARID3A SUOX SUV39H2 HBEGF CLOCK PFDN1 HSPA14 RAB5B LY75 PER1 MSH6 CTNNA1 SUCNR1 BRPF1 IGF2BP2 RRP15 GNAO1 GALK2 NR2F2 ACR MED13L PROX2 KISS1R CPNE9 IKZF4 LIN28B OGG1 YLPM1 PMEL QKI CAMK1 ELAPOR1 TYRO3 PRSS16 XRN1 AFG1L CDK2 TGFB2 RABL2B ALOXE3 SYNJ1 SHANK3 ATOSA SPEN SARS1 DDAH1 CBR1
Column: ab-23-0304-Supplementary-Table-S5.pdf-76-GPS2

Genes (50): CYP20A1 ITGA9 CTNNA1 FEN1 SH3TC2 PEX19 BMI1 ETV4 COMMD3 HES7 CEP41 TOR3A PEX14 CHD1 DHX8 PRRC2C PCOLCE2 ABI2 NCSTN TMCO1 ABL2 MYRF SPMIP11 MARCHF6 TMEM258 C2CD3 UBE2R2 PPP1R3E RAD54L2 PABPN1 FNBP1L COPA SPAG6 FADS1 HOMEZ BCL2L2 DCAF1 ADCY6 SENP6 SKAP1 PSMD14 WDR89 SLC22A17 EMX2 PPME1 TRPC1 SBNO1 CTNNB1 STT3B CASZ1
Column: ab-23-0304-Supplementary-Table-S5.pdf-77-VAMP2

Genes (47): HBEGF CLIC4 EHBP1L1 SLF2 TBC1D12 REEP6 OCEL1 POLE2 LARP4B BAZ2B BABAM1 ANKLE1 ABL2 SALL2 DNAAF2 SENP2 CCDC88A NCK1 LATS2 KCNK7 RAB2B ABHD8 PCNX3 IGF2BP2 RPGRIP1L TOX4 EIF4G1 FAM89B ZNRD2 SUFU ECE2 APC2 USHBP1 SLC4A9 LYSMD2 SCG3 PSMD2 LRR1 HBS1L NR2F6 IL20RB SCMH1 MGAT2 FAM131A METTL3 ZFR PCSK4
Column: ab-23-0304-Supplementary-Table-S5.pdf-78-MAP3K11

Genes (48): CTNNA1 UNC13B FAF1 MYSM1 SPATA18 DCAF1 JPH1 CDK13 ALPK3 NR1I2 TNRC18 USP19 DCUN1D4 DAAM1 LAMB2 TPD52L3 CABCOCO1 LIN28B ACR RFX7 SPIRE1 ANGPTL7 SGCB SRPK2 SPRED1 ATP2A2 PLAG1 MTOR QARS1 IL33 KLHDC1 SHANK3 DNM3 ATF7IP2 CHCHD7 MLLT10 EPC1 ATOSA UBE2D2 CRY1 ZNF592 QRICH1 POLE2 SKIDA1 HACE1 CAMKMT USP15 PPP2R3A
Column: ab-23-0304-Supplementary-Table-S5.pdf-79-RPL36AL

Genes (47): NCAPH2 FTO MIOX DHH LMF2 SPMIP11 CDKN2C TTC9 SMAD2 NKAIN2 MSL1 RAD9B PPTC7 ENKD1 TUBB3 SBF1 ETF1 LMBR1L ADCY6 PRKACB RPGRIP1L DEF8 PARD6A ZNF792 SLC23A2 FAF1 CSNK2A1 HSPA9 POLR3B UBAP2 SLIT1 CARMIL2 KMT2D ACD LCOR MAP2K2 THRA NR2F2 NR1D1 MC1R ADM2 RHEBL1 GFOD2 TCF25 RFX4 SCO2 ZBTB7A
Column: ab-23-0304-Supplementary-Table-S5.pdf-80-CDC73

Genes (44): PHF23 LEF1 ST7L DDIT3 KIF5A CPTP UBAP2 NR6A1 CUL5 ACAP3 DCTN2 CD84 NEUROG2 FAM117B SYT10 NR2F1 COPS2 AFG2B NR5A1 MBD6 VPS8 RIC1 DNAJB4 PUSL1 NBEA INTS11 ALPK1 PHF24 ACADVL DVL2 TAS1R3 DLG4 CLDN7 PDCD1LG2 GABARAP GPHRA MARS1 ELP5 CTDNEP1 DNAJB5 MXRA8 DYM FUBP1 DVL1
Column: ab-23-0304-Supplementary-Table-S5.pdf-81-RIC8B

Genes (48): FOXN2 NEDD4 LDB1 ANO8 ARSA CNOT6 DDA1 MC2R PGF DNM3 PPRC1 TM2D1 BABAM1 ABHD8 MAP3K9 ETF1 IFT81 CUL5 OTX1 RELN MRPL34 SHANK3 MAPK8IP2 CFAP91 WNT1 HPS6 NRDC BMP2 DDN EGR1 DSE PATJ FMNL2 WNT10B EHBP1 ANKLE1 STAM DYM XPO4 ATP2A2 PRPF40A LATS2 NR6A1 PRKAG1 USHBP1 LIN28B PARP4 SNX9
Column: ab-23-0304-Supplementary-Table-S5.pdf-82-VPS13D

Genes (49): PAX2 MAPKAPK5 SAFB TTC28 CCDC39 LPP PRKAR1B MTA2 EPC1 PHIP PHKG2 USP45 INO80 RPL36 ALDH1A2 ITGA1 PELO RNF40 AHNAK MC1R DEF8 EML3 ZNF292 TSTD3P ROS1 AGRN CCNC TCF12 SKP1 TUBB3 TUT1 DYNLRB2 LONP1 EEF1G SPIRE2 TCF7 HACE1 DNM3 SENP6 MICOS13 CFAP119 NR6A1 CCDC138 DCBLD1 RANBP2 PDGFA RNF223 TCF25 HSD11B1L
Column: ab-23-0304-Supplementary-Table-S5.pdf-83-KPNA4

Genes (47): SPRED1 MICU2 BCAR3 NCOA3 TTC9 OTX1 SLC38A2 TXLNA PA2G4 PSMD2 ZBTB17 RNF17 PROX1 INHBA UBE3A ZC3H10 STAM LMX1B COPS2 TMCC1 COPA IGF2BP2 SENP6 ECE2 GALK2 PRPF40B SPEN ERBB3 TRPC1 EMSY PTPN2 TMEM236 PEX19 FMNL3 CPAP ESYT1 PRTG PPM1A RXFP2 KPNA6 CAMK2N2 DCAF8 NBEA SYT10 FAM186B SOX6 EHBP1
Column: ab-23-0304-Supplementary-Table-S5.pdf-84-TMEM265

Genes (45): LMX1B ZC3H10 LNPK CATSPERQ LPIN3 CNTN4 VANGL2 XPO4 MLLT3 MTF2 MYL6B SLC52A2 DLG1 MED13L HJV HSF1 SSU72 TMED5 DVL3 NR6A1 SCAF11 SMARCC2 SBF2 AP2M1 FMO5 LARP1B WIZ MYO9A FBXL6 ESYT1 MYL6 ZHX3 TYW5 ABCF3 SCRT1 SYT10 MAIP1 AKAP8L DGAT1 NR2E1 HPS6 PRTG AKAP8 ARMH3 FNDC10
Column: ab-23-0304-Supplementary-Table-S5.pdf-85-KDM4C

Genes (47): NT5DC1 PRAM1 BRPF3 JDP2 PSMB7 TSPYL4 APC2 MYO1F PRTG ADAMTSL5 RIPOR1 KNL1 FNBP1L AGRP ATP6V0D1 NEK6 RNF41 FMO3 HOXC13 AFF4 DOCK3 VPS13D AGFG1 IRS1 PTPN12 TMEM116 ZFR PAN3 TSPYL1 ZCCHC7 ANKRD52 HOXC12 CDH12 PHIP CYLD NDFIP2 RANBP10 METTL15 RASA1 SLC39A5 RHBDD1 ADGRL2 ZNF414 NABP2 HOXC11 REEP6 PCSK4
Column: ab-23-0304-Supplementary-Table-S5.pdf-86-KIF18A

Genes (49): MED13L ALDH1A2 ATP8B4 CYP2F1 RICTOR PRKAG2 ERBB3 SPPL2A MTERF2 TMEM132D FBXW4 ANKRD35 TMEM259 TMED5 QKI ITGA10 TUBA1A REEP2 PA2G4 MSL2 CIMAP1B EGLN2 RAB4B RBMS2 BAZ2A LMF2 UBE3A SNRPA NCAPH2 NUDT17 RFX4 UBE4B CNN2 SENP6 ZC3H10 ATP1B1 PIAS3 KDM3B GPATCH8 WDR47 POLR3C SCO2 NHEJ1 CCDC18 CRY1 SOX6 ARHGAP45 MIA ABCA7
Column: ab-23-0304-Supplementary-Table-S5.pdf-87-EHBP1

Genes (44): PPP2CA REEP2 NADK2 DDIT3 HAX1 GLI1 CDK11B MARCHF7 FABP3 SPIRE1 MEST ATP8B2 EEF1AKMT1 NABP2 MAP3K9 ZCCHC17 SLC23A2 PARP4 COPG2 COQ10A UBAP2L PTMA MYSM1 MPHOSPH8 LEO1 SLC39A5 MIB2 KDM3B CS ARHGAP9 MBD6 XPO4 SKP2 ANKRD52 ZNF212 IKZF3 VAPB TCF7 SKP1 FNDC10 AQP10 EGR1 MARS1 BRD10
Column: ab-23-0304-Supplementary-Table-S5.pdf-88-WASF1

Genes (46): SLC61A1 RAB11B SRPK2 LRRC8E KANK3 PSMG2 PPP2R3A STAC3 BBX ITGB7 SACS CTNNA1 SGCG ETF1 SNAPC2 BICC1 SHMT2 ANAPC7 GKAP1 STRBP ANGPTL4 GLDC SESN1 TBC1D12 ZFHX4 ESPL1 HSPA9 THEMIS TRIM59 COXFA4L2 SCMH1 TIMM44 MAP2K7 DGCR6L CXXC5 SPOP RARG QKI SMC4 NXPH4 FOXO3 NEK6 ATP2A2 MSL2 LRP1 UBE2D2
Column: ab-23-0304-Supplementary-Table-S5.pdf-89-CEP76

Genes (49): RHOF TMEM120B HOXD13 SCAF11 PROB1 SMARCC2 RRAD SMAD2 EHBP1L1 HACE1 PIAS4 SEH1L HOXD11 IGF2BP2 CEP192 DNAJC18 CDC27 HOXD8 ARHGAP15 CIAO2B LTBP3 AFF4 SETD1B HOXD10 ZBTB7A GSK3B NABP2 HOXD9 SLC23A1 FAM89B CDC73 MGA RNF41 SOX6 KCNK7 PRRC2C LDLRAD4 CCDC18 PURA LEAP2 DMXL2 CES2 BRD10 CYSTM1 ZNRD2 HOXD12 CES3 B3GALT2 TMED5
Column: ab-23-0304-Supplementary-Table-S5.pdf-90-EYA1

Genes (43): DCUN1D4 ARID2 LARP1B CCNC USP45 SUGCT PTBP1 NPHP3 PLPPR3 SSR3 P4HA3 MZB1 TSTD3P ROM1 KDM3B B3GAT3 PDE7B TMEM117 R3HDM4 JDP2 MED16 CSKMT CDC25C UBA5 FOXO3 CDK13 AZU1 ARID3A MICU2 EML3 FAM53C SYNCRIP MPLKIP KCNAB1 KISS1R GANAB ZDHHC20 BACH2 POLR2E HFM1 PPME1 SBNO2 INTS5
Column: ab-23-0304-Supplementary-Table-S5.pdf-91-SPATA24

Genes (49): APBB3 EIF4EBP3 PDZRN4 LGSN CES2 MED16 ATP8B4 MYBL2 STAT6 NAB2 ARL6IP6 MAP3K7 ELANE CES4A IFT52 ABCF3 RNF17 RNF31 WRAP53 TP53 SPIRE1 EFNB3 SRA1 CFD ARHGAP45 CEP192 ROBO1 EMC9 UBE2D2 CES3 PSME1 R3HDM4 ITSN2 SP7 PSME2 CDH3 PCK2 CPAP OGDH VWA5B2 SLC35A4 XPO4 PRPF40A FITM1 ZEB2 PRTN3 NEMP1 DCAF11 DNAH2
Column: ab-23-0304-Supplementary-Table-S5.pdf-92-GPX4

Genes (46): TOP1 ECE2 AFG3L2 NAA35 SPIRE1 TUBB6 PDZRN4 SMARCC2 ZFTRAF1 PRIM1 ATP6V0D1 AP2M1 PSMA5 HOXA13 MTA3 SORT1 PHIP MLLT10 CTNNB1 NFXL1 SLAMF6 GTPBP8 PRELID3A KHDRBS2 DNAH2 HSD11B2 ARID2 RALGAPA1 EVX1 EFNB3 PPP2CA NACA GSK3B RNF41 AGRP MYL6 PLCG1 WRAP53 CD200R1L ADAMTS6 PRRX1 MYL6B HSD17B6 PRRC2C SRPK2 GALK2
Column: ab-23-0304-Supplementary-Table-S5.pdf-93-ALG3

Genes (46): B3GAT3 NFXL1 RNF223 KIFC2 ZFHX4 AGRN ERC2 HOXB4 NCK1 VPS28 HOXB7 YTHDF2 EEF1G FOXH1 EML3 CASQ1 ATP1A4 SOX6 KCND2 HOXB5 ROM1 IL17D MTA2 NEB GANAB CTIF TUT1 ZFTRAF1 ITSN2 CYP19A1 HFM1 HOXB8 BANF2 HOXB6 DNM3 HOXB3 CORIN UBE2D2 MARCHF6 NR6A1 TONSL EEF1AKMT1 XPO4 ABHD17C SPIRE1 DYM
Column: ab-23-0304-Supplementary-Table-S5.pdf-94-TONSL

Genes (45): SNX9 SORT1 HACE1 GSK3B TRMT10A ANGPTL7 H4C3 PRPSAP2 KDM3B BMPR2 IGF2BP2 PRAM1 MYO1F SNX3 EYA1 SESN1 ARMC2 SNRPD1 MTOR STX16 AFG1L THRAP3 BRD10 FBXW4 SSR3 MNMIP1 ESCO1 KCNAB1 SLC5A10 SKAP2 RIC8B NPEPL1 DYM TOX3 AFG3L2 PRELID3A ZFP90 NAA35 THEMIS APCDD1L ZNF414 HNRNPM DLG1 GNAS FAM117B
Column: ab-23-0304-Supplementary-Table-S5.pdf-95-PHIP

Genes (45): SYT10 HOXA9 ICA1L PRRC2C HOXA3 FBN1 GDF9 ATMIN UQCRQ SLC71A2 SPEN EVI5L ATP8B4 FAM117B CENPB CENPK ADAMTS6 HOXA6 CDC25B SUFU GLDN ZBTB17 SLC25A6 AFF4 OSBPL11 DENND1A TIPARP TRPM7 HOXA5 ARID2 AP4E1 LEAP2 GCSH ASMTL SPIRE1 PRR36 HOXA4 MXD1 AFG1L ZSCAN12 HOXA7 PTPN2 HSPA12B IL33 SPEF1
Column: ab-23-0304-Supplementary-Table-S5.pdf-96-FAM83G

Genes (47): MDN1 FBXO11 GPAM ANAPC10 PRIM1 VAPB GBF1 ARAP3 TBC1D12 TNK1 IGF2R RELL2 PSMA5 HDAC3 APCDD1L NFKB2 FCHSD1 MYO9A COPG2 NEURL4 OTUD4 ABCE1 GMCL1 TMEM95 TRPC1 IFT80 PLSCR3 SORT1 SMC4 NACA PDE7B PSD KCNAB1 POLR3B MXD1 SERPINA6 FOXO3 FBXL15 MEST BRIP1 CLASP2 PLCXD1 CUEDC2 KCTD11 SPIRE1 PCOLCE2 SNRNP27
Column: ab-23-0304-Supplementary-Table-S5.pdf-97-ULK4

Genes (48): GLDN STX16 ZMYM5 SUDS3 KMT5A HOXA9 HOXA6 SBNO1 UCHL5 CCDC18 GBF1 AGO4 CEPT1 RO60 PTPN9 COPG2 RANBP6 CEP192 DLG1 MVB12B AGO1 HDAC3 PSMG2 AP4E1 PTPN2 CNTN4 HOXA7 NFKB2 NFATC3 AGTPBP1 SPOP PURA METTL25 IGIP RFX4 BRD10 UGT3A2 DNM3 HOXA11 LMBRD2 SIN3A HOXA10 GLRX2 SMAD7 RRP15 DRAM2 CEP76 SEH1L
Column: ab-23-0304-Supplementary-Table-S5.pdf-98-RIC8B

Genes (44): TAOK3 HOXC10 HOXC11 IL17D CLASP2 PPTC7 PGRMC2 VPS29 CCDC18 MTFR2 PDE7B ALG3 SIN3A TSNAXIP1 CENPT CNTN4 SMAD2 DRC4 GSK3B IFT80 CCNC PPP2R3A STRBP RAD9B HOXC9 DEF8 PLPP1 PEX5L SLC27A2 THAP11 MYO9A TSPYL4 DBNDD1 UBA5 MTREX ACAD11 CAMK2N2 ECE2 VWA5B2 RANBP10 MSL2 TSPYL1 BCLAF1 PRDM13
Column: ab-23-0304-Supplementary-Table-S5.pdf-99-HOXA5

Genes (44): GJA3 LRRC24 PDCD2L GJA10 UBA2 CYP2E1 MAB21L1 ARHGAP39 SLC7A6 DUS2 GJB2 GPI MAPK6 GPT SLC33A2 DCAF5 KMT2D PSMA5 NFATC3 GALNT14 CBFB RECQL4 AP4E1 SYT10 DDN CDK1 ZDHHC1 FOXP2 ATP6V0D1 LRRC14 CYP20A1 HSD11B2 PPP1R16A SYPL2 FAAH PHAF1 NBEA ESRP2 PLA2G15 FBXO11 BCLAF1 CASP8AP2 PRKAG1 GLDC
Column: ab-23-0304-Supplementary-Table-S5.pdf-100-EEF1AKMT1

Genes (47): LRRC14 RECQL4 FOXH1 SPOP PPP1R16A USP8 MAPK6 PLPPR3 ULK4 METTL24 TMOD2 SGCB NFIA PTBP1 SLC35B1 MFAP3 DYM BLNK CTNNB1 AFG1L CFD GFOD2 GABPB1 ZNF518A MED16 AZU1 SOX6 RANBP10 CDC40 PRTN3 IFT80 VGLL2 LRRC66 SLC33A2 SCG3 DMXL2 EMX2 FAM117A NR2E1 KIFC2 SPATA18 FAM114A2 LYSMD2 RNF17 GPT ROS1 ELANE
Column: ab-23-0304-Supplementary-Table-S5.pdf-101-TRPM7

Genes (42): ANGPTL4 HOXA10 NFATC3 HOXA11 HOXA13 RBM8A EDC4 CTIF NRN1L MELTF GBF1 LCAT ROBO1 SPIRE1 DYM CTCF MARCHF2 TYW5 SKIDA1 LRP1 STAT6 KDM6B FBXW4 WDR12 TMEM88 DPCD NAB2 REV3L NAA38 DLG1 RNF17 ICA1L RALGAPA1 DNAH2 CYB5D1 PSMB10 RAB11B MLLT10 POLR3GL PSKH1 ANKRD34A SPRED1
Column: ab-23-0304-Supplementary-Table-S5.pdf-102-FSTL1

Genes (47): HDAC3 SPEM1 PLSCR3 PRMT7 RIC8B SMAD7 SLC7A6OS TRADD MARS1 TMOD3 TNK1 SPPL2A IFT80 B3GNT9 CDH16 APELA PURA SMPD3 GLI1 TMOD2 FCHSD1 MDN1 TTC7A CES2 KCTD11 TMEM256 RRAD CBFB ARHGAP9 FBXL8 INHBC CDC73 GBF1 CDH3 HFM1 CASP8AP2 CES4A ARAP3 TMEM95 SPRED1 INHBE IGIP CIAO2B RELL2 PHAF1 NLGN2 STPG4
Column: ab-23-0304-Supplementary-Table-S5.pdf-103-CARMIL2

Genes (45): ABCA7 AREL1 ARHGAP45 LEO1 NFATC3 TPPP3 SPEM1 GPX4 TMOD3 SBNO2 NLGN2 CASP8AP2 TIPE3 TAOK3 DLG1 TMEM256 SPEM2 DNM3 LMX1B YLPM1 TMEM102 MYBL2 ZDHHC1 CDKN2C FAF1 ATP6V0D1 FAM53C IL33 AP4E1 CDC25C MYO9A PTPN2 AGO1 KPNA4 HSD11B2 FCF1 CHRNB1 KDM3B CYP19A1 EHBP1 MDN1 PLSCR3 AS3MT POLR2E PSMG2
Column: ab-23-0304-Supplementary-Table-S5.pdf-104-CBFB

Genes (39): DMXL2 DUS2 CARHSP1 MED13L SCG3 HOXA4 PRMT7 EIF2B2 CCDC18 HOXA2 PLA2G15 CDK19 PMM2 DPEP2 UROD USP7 RIPOR1 GSK3B SLC7A6 STX16 SPRED1 DPEP3 REV3L LMX1B ABL2 CTCF SMAD7 ZC2HC1C ZCCHC7 AMD1 SLC7A6OS NEK9 DDX28 DLG1 NPEPL1 HOXA5 ZSWIM5 HOXA3 HOXA1
Column: ab-23-0304-Supplementary-Table-S5.pdf-105-ESRP2

Genes (41): AMD1 TRPC1 AGO3 TIPE3 GLRX2 PLS1 CRIM1 CDH3 COPG2 DLG1 DNM3 FOXJ3 IL17D IFT80 HNRNPF LCAT BMP2 CDC73 ZNF181 VGLL2 TAOK3 STRBP CDK19 DPEP3 AP4E1 ZCCHC7 USP7 BMPR2 AGO1 IFT88 ZNF599 EIF4EBP3 REV3L SMC4 SLC12A4 DYM OSBPL11 TIPARP SRA1 OR6C74 DPEP2
Column: ab-23-0304-Supplementary-Table-S5.pdf-106-TMED10

Genes (38): LMX1B ACAD11 KMT2D NFATC3 DDX28 DLG1 FRA10AC1 CHD8 NOP58 SLC9A5 SUPT16H PEX11B FOXO3 KCTD19 ARHGAP44 ANAPC10 PARD6A CTCF GFOD2 ENKD1 ANKRD35 CHD9 ITGA10 IGF2R REV3L TOX3 PLEKHG4 CARMIL2 RBM8A UBA5 ACD ARID2 DYM MAPK6 DNM3 TRPM7 ABCE1 CYP19A1
Column: ab-23-0304-Supplementary-Table-S5.pdf-107-DUS2

Genes (43): GARRE1 CHD9 LGI1 SMPD3 PGRMC2 PRKAG1 HOXC9 NME7 ACYP1 CAND1 ATP1B1 YLPM1 PEX19 IFT88 RPGRIP1L HOXC6 PTCRA LRRC36 DLG1 HOXC8 PLEKHG4 ZMYM2 ZC2HC1C MLH3 KCNAB1 KCTD19 TRPM6 EIF2B2 PSMB10 PSKH1 HDC CD84 LCAT SLC12A4 GNMT CNPY3 SLC27A2 GJA3 HOXC5 HOXC10 PRKAG2 DCAF8 CHI3L2
Column: ab-23-0304-Supplementary-Table-S5.pdf-108-RHEBL1

Genes (46): MTFR2 B3GNT9 TOR3A FHOD1 TRADD BMPR2 MATCAP1 PHAF1 HOXC5 NOP58 CD244 PDCD2L CNTN4 ACYP1 ZSCAN23 COPG2 NOL3 HOXC8 HSF4 TMEM208 CD48 CHD9 GPI GARRE1 NCSTN BCLAF1 GLRX2 EPHB3 FAM20B MLH3 THAP11 NEK9 SLC9A5 FBXL8 RO60 HOXC4 ZC2HC1C CHD8 DLG1 SUPT16H DNM3 NRN1L NUTF2 EDC4 PSKH1 EXOC3L1
Column: ab-23-0304-Supplementary-Table-S5.pdf-109-HOXC6

Genes (40): TOP1 SMURF2 FAM20B ZNF106 KYAT1 GOLGA4 SKP2 CYP19A1 GPI ZMYM2 PRR36 DYM ZDHHC1 GARRE1 PDE6D EVI5L LMBRD2 BMPR2 YLPM1 TIPARP ZNF181 USP7 ZNF599 ITGA9 CYP20A1 NBEAL1 CHD9 LRRC8E PEX6 PTMA TPPP3 TMEM135 MAP2K7 SLC16A10 LRRC36 KHDRBS2 CDK19 PWWP2B GNMT SNAPC2
Column: ab-23-0304-Supplementary-Table-S5.pdf-110-COPA

Genes (40): KYAT1 NUTF2 CHI3L2 RANBP10 SLC35B1 HSF4 NCSTN NBEAL1 CTIF CENPT CDK19 MAPKBP1 MGA WASF1 CHD9 EDC4 USP7 GABPB1 MATCAP1 ARID2 TSNAXIP1 FAM117A TMOD3 THAP11 NOL3 VANGL2 TMEM208 DENND2D SLC16A10 EPHB3 KCTD19 HDC E2F4 FHOD1 ZNF106 CAPN3 LRRC36 ELMO3 EXOC3L1 FBXL8
Column: ab-23-0304-Supplementary-Table-S5.pdf-111-BMPR2

Genes (38): NAA38 GARRE1 KCNAB1 DCAF8 PLCG1 ATP1A4 SLC27A2 TPPP3 TOP1 CYB5D1 CAND1 PDCD2 LMBRD2 TBP FAM20B HECTD3 NBEAL1 ARID2 ENDOG SLAMF7 NCSTN ZSWIM5 ANAPC10 SERPINA6 TMOD3 TOR3A SKP2 PEA15 TMEM88 LRRC36 KDM6B CHD3 HDC CASQ1 UROD CD48 WASF1 CDC40
Column: ab-23-0304-Supplementary-Table-S5.pdf-112-SPOUT1

Genes (33): AMD1 DENND2D PRRX1 TRPM6 GARRE1 DLX4 LHX2 ITLN2 RAB11FIP2 SERPINA6 CD244 LY9 KHDRBS2 CAMK4 GPX5 DMGDH MYT1L SLC16A10 YLPM1 TOP1 NBAS CEPT1 PGBD5 TP63 FAM117A SLAMF7 OR5AS1 DCLK3 PGGHG SMURF2 ANAPC10 GOLGA4 DMXL2
Column: ab-23-0304-Supplementary-Table-S5.pdf-113-MYO9A

Genes (18): RASA3 SLC16A10 SLC2A5 OR9G4 GALNTL6 RPF2 SLAMF1 DRAM2 APELA RAB11FIP2 GOLGA4 CDH12 CEPT1 IFITM3 OR5T2 MYO9A CD48 GPX5
Column: ab-23-0304-Supplementary-Table-S5.pdf-114-ARSB

Genes (29): IFRD2 PYCR1 NOTUM DHRS3 GNAI2 SLC25A20 KCNQ1 SPIN1 ARIH2 WDR6 DALRD3 SEMA3B H4C3 QRICH1 COLGALT2 PCYT2 ALYREF MYADML2 P4HTM TNFSF4 IFNAR1 NPB LSMEM2 ANAPC11 SIRT7 ARHGDIA IMPDH2 MAFG VPS13D
Column: ab-23-0304-Supplementary-Table-S6.pdf-0-Gene

Genes (36): ZCCHC7 ZNF37A SLAMF1 AADACL4 TNFSF4 GNAI2 MYH3 DALRD3 KCNQ1 PPP1R27 PRKAR2A IFNAR2 SCO1 P4HTM WDR6 ADPRM ASPSCR1 VPS13D MICU1 ARIH2 SPIN1 RESF1 STIMATE NOTUM DHRS3 SLC25A20 SEMA3B ANAPC11 DONSON ALYREF SON ARHGDIA P4HB SFMBT1 GART TMEM220
Column: ab-23-0304-Supplementary-Table-S6.pdf-1-NDUFAF3

Genes (39): NCAPD2 TNFSF18 NAA80 LSMEM2 IMPDH2 ITSN1 UBE2W HYAL1 HYAL2 NDUFAF3 IFRD2 ADPRM AQR CRYZL1 SCO1 NEUROG3 CBX8 IFFO1 ZNF37A RBM5 DNAJC28 FAM241B GAPDH GOLGA4 NOP2 CYTIP QRICH1 DALRD3 CBX4 RBM6 DONSON GLB1 TMEM50B GART TTC3 MICU1 SON HYAL3 AGTPBP1
Column: ab-23-0304-Supplementary-Table-S6.pdf-2-IL10RB

Genes (43): SLC9A8 ADPRM PHLDA2 DHRS3 VPS13D CCL24 TRABD2B SPATA2 PDE11A P4HB SLAMF1 NAP1L4 SPIN1 MCRIP1 GNAI2 MICU1 ZCCHC7 SLC38A3 PAX5 COLGALT2 SLC67A1 AGTPBP1 PBRM1 ARHGDIA QARS1 PDE4D CACNA2D3 KCNQ1 TMEM220 AADACL4 GNL3 QRICH1 SFMBT1 MON1A KIFBP ADGRV1 USP19 TTC3 GCGR NISCH RBM6 DNAJB12 PPP1R27
Column: ab-23-0304-Supplementary-Table-S6.pdf-3-PBRM1

Genes (45): ATP10A IP6K1 GOLGA4 JAKMIP2 RBM5 PHLDA2 MACROH2A2 DCXR PAX5 TREML2 ASPSCR1 TTC3 PDE4D TREM2 KCNT2 CFAP70 RNF123 IFRD1 NAP1L4 ATP6V0A1 KIF6 TEF UBE2W MRPS16 SPIN1 ZCCHC7 RANGAP1 SEMA3F NEDD4L PIGP L3MBTL2 SLC25A26 GMPPB ZC3H7B RAC3 FAM149B1 SLC67A1 AMIGO3 RESF1 LRRC45 CHADL LSMEM1 DNAJC9 CENPX TREML1
Column: ab-23-0304-Supplementary-Table-S6.pdf-4-KCNQ1

Genes (48): NPRL2 NEDD4L AGTPBP1 IFRD2 RRP9 ZMYND10 NUCKS1 FAM149B1 IQCF5 LZIC GNAT1 SPIN1 P4HA1 PCBP4 SORCS3 RIGI IFNAR2 NXNL2 ASAP1 TEAD1 UTS2 IQCF1 NMNAT1 HYAL1 HYAL2 PDE1C PARP3 SUGCT TOPORS ROR2 CACNA2D3 NEUROG3 SLC5A9 SEMA3F RASSF1 PBRM1 CARS1 MRPS16 TNFSF18 IQCF2 DNAJC9 ZCCHC7 CFAP70 CTNNBIP1 HYAL3 NAA80 DNAH2 GPR62
Column: ab-23-0304-Supplementary-Table-S6.pdf-5-SLC38A3

Genes (46): DNAH2 RAC3 ZC3H7B TMEM50B ABHD14B CEP89 PARP3 NUCKS1 RRP9 HKDC1 ZC3H6 STAB1 GPR62 KANSL1 KCNT2 SUPV3L1 ABHD14A CLSTN1 LRRC45 DCXR CENPX AADACL4 MYH3 ACY1 SLC9A8 SLC25A26 PLPPR1 DNAJC28 PDE1C IRX1 CCDC141 KCNQ1 KIF6 CARS1 PPP1R9A ZNF782 IQCF2 ERC2 PIK3CD NISCH ERCC6L2 SLC67A1 PCBP4 ATP10A ASPSCR1 CDKN1C
Column: ab-23-0304-Supplementary-Table-S6.pdf-6-TEF

Genes (48): SUPV3L1 FAM221B FAAP100 ANKRD28 SPAG8 UBE2W FASTKD1 TNFRSF9 IFNGR2 CKAP4 IP6K1 CAMTA2 TNFRSF1B KLHL41 OR4L1 CDHR4 FSCN2 HMGA2 ACTG1 HINT2 EZH1 INCA1 TBCK PIK3CD TUBG2 CCDC30 PLEKHH3 SLC16A7 MYOCD RAMP2 UBA7 CFAP210 TRIM71 CCR10 SLC45A3 TSPAN15 ADAR CNTNAP1 TMEM8B P4HA1 VPS26A DNAH3 INKA1 JAK2 KCNQ1 HKDC1 KIF1C PPIG
Column: ab-23-0304-Supplementary-Table-S6.pdf-7-U6

Genes (44): CCDC141 DCAF6 NAP1L4 APEH RBM17 CARS1 SHISAL2B MYL3 JAKMIP2 ADGRV1 ZC3H7B SEMA6C RESF1 TEAD1 AQR AMIGO3 RANGAP1 RBM5 AUH SREK1IP1 TOB2 LAMB2 QARS1 ZCCHC7 SNX10 ATP6V0A1 QRICH1 IP6K1 PDE4D HMGA2 USP47 RNF123 INPP4A ATP10A TBC1D16 RBM6 SCIMP STAU2 MST1 TEF NAGLU GMPPB CWC27 USP19
Column: ab-23-0304-Supplementary-Table-S6.pdf-8-DNAJB12

Genes (44): BOK RPL29 GABPB2 STK25 SLC5A9 MSRA SLC25A33 CYB5D1 ABHD14B FARP2 CHD3 LRBA FASTKD1 JAK2 KLHDC8B TTC13 CTC1 TIPE2 ABHD14A PAX5 MCU PLA2G12B ADGRV1 RNF114 DCAF6 NEK4 SPCS1 GNL3 SPATA2 LAMB2 PBRM1 ATP6V0A1 CCDC71 ZCCHC7 PPIG DSTYK ACY1 IL2RA KIFBP USP19 GLT8D1 PCBP4 OIT3 RNF227
Column: ab-23-0304-Supplementary-Table-S6.pdf-9-LYSMD1

Genes (43): DNAH2 IFNAR2 EVL KANSL1 SAE1 LZIC CCDC57 IL10RB INSL6 SLC5A9 SLC25A33 RTN4RL1 ZCCHC7 B3GALNT2 ANKRD11 SUGCT ACO2 MSRA ADAM12 FANK1 TMEM201 DEGS2 PHF5A RANGAP1 IFNAR1 MAP3K14 SP2 TGS1 RBM6 FASN NMNAT1 SPATA6 ZC3H7B NRIP1 TMEM68 CACNA2D3 ZC3H6 IMMP2L BBC3 TNFRSF8 JAK2 NXNL2 TOB2
Column: ab-23-0304-Supplementary-Table-S6.pdf-10-PFAS

Genes (44): NCOA2 RPGRIP1L CACHD1 CEP89 NOP2 GNAT1 FHIT FTO RASEF CHD4 NTNG1 ENPP7 NIPAL1 TSPAN15 CBX2 CACNA2D2 FASTKD1 HYAL2 IFFO1 TRIM71 TRIM64 MRI1 FAM135B KCNQ1 FAAP24 CCDC30 SNX10 DENND6A PPIG ACTG1 RASSF1 ASAP1 CACNA2D3 NPRL2 TMEM8B ZMYND10 SEMA3F COLGALT2 ADGRV1 ZSWIM4 SAE1 CYB561D2 TXK ARF4
Column: ab-23-0304-Supplementary-Table-S6.pdf-11-SOX6

Paper: PMC10915192 (part 2 of 4)
